Paper: PMC10730422
Source: Rummagene, which extracts columns of genes from supplementary tables. Genes are given as human symbols even where the study used another organism, and not in the table's order.

Column: 41380_2023_2293_MOESM1_ESM.xlsx-Sheet1-ACE
Caption: of prioritized protein coding genes from Schizophrenia Working group of the Psychiatric Genomics Consortium [**1**]  Supplementary Table 1
Genes (135): SLC4A10, MYO19, DCLK3, FAM114A2, FAM216A, EYS, NEBL, IRF3, GRAMD1B, ATG13, PAK6, TXNRD1, ZNF835, ADGRV1, PJA1, PCCB, CALN1, CACNA1C, NLGN4X, BCL11B, ZNF136, MLXIP, MAPK3, EMX1, NXPH1, CUL9, GABBR2, GPM6A, TRIO, NEGR1, ZNF804A, WDR76, HYI, SGCD, ENOX1, THOC7, R3HDM2, PDE4B, NRIP1, NAB2, GATAD2A, KIAA1549, SV2A, DDHD2, KDM6B, EMB, HERC1, MAPT, SETD1A, ASPHD1, OR4P4, WSCD2, CRHR1, AKT3, GRIA3, MRM2, DAGLA, MSI2, DPYD, BCL2L12, SP4, ASH1L, ZMYM2, SNAP91, MAN2A1, TRPC4, MAD1L1, GALNT17, CLCN3, STAG1, KLF6, CNTN4, PCDHA8, MOB4, PREP, IMMP2L, ATP2A2, HCN4, PCNX3, C12orf43, FAM120A, RERE, OPCML, PCDHA2, DCC, SRRM2, EPN2, NR3C2, CISD2, RNASEH2C, INO80E, XPO7, KANSL1, THAP8, AKAP11, NDFIP2, ACTR1B, SACK1D, SLC39A8, DNM3, LRRC4B, EIF2S3, DARS2, PDIA3, ANKRD12, SF3B1, NRXN1, CSMD1, SLC22A11, GRM1, DNAJA3, IL1RAPL1, TSNARE1, PSMA4, SLF2, CACNA1G, CYP7B1, ZNF823, TMTC1, MAGI2, FURIN, H1-4, CUL1, CREB3L4, SETD6, BNIP3L, GRIN2A, LSM1, PLCH2, PCGF3, SLC9B1, MAGEC1, PTPRD, DLGAP2, RB1CC1
